Paper: PMC12264315
Gene lists read by software from the paper's tables and supplementary files (Rummagene). Names were converted to human gene symbols, whatever the organism studied; row order is not kept.

Column: CNR2-8-e70278.nxml-TABLE_1-DNA_hotspot_mutations
Genes (9): ALK, AR, BRAF, CDKN2A, AKT1, AKT3, AKT2, ARAF, CDK4

Column: CNR2-8-e70278.nxml-TABLE_1-Unnamed_1
Genes (9): FGFR1, ERBB4, ERBB3, ERBB2, CHEK2, ESR1, EGFR, FGFR2, CTNNB1

Column: CNR2-8-e70278.nxml-TABLE_1-Unnamed_2
Genes (9): FGFR3, FLT3, IDH2, IDH1, GNAQ, FGFR4, HRAS, GNAS, GNA11

Column: CNR2-8-e70278.nxml-TABLE_1-Unnamed_3
Genes (9): NTRK2, MTOR, MAP2K2, KRAS, MET, NRAS, MAP2K1, NTRK1, KIT

Column: CNR2-8-e70278.nxml-TABLE_1-Unnamed_4
Genes (9): PIK3CA, ROS1, PTEN, RAF1, NTRK3, RET, TP53, PDGFRA, SMO
